Gene lists read by software from the paper's tables and supplementary files (Rummagene). Names were converted to human gene symbols, whatever the organism studied; row order is not kept.

Genes (5): APOE, MMP2, VEGFA, MMP9, CDH1
Column: 12967_2023_4586_MOESM1_ESM.docx-0-Unnamed_0
Caption: Total RNA was extracted from THP**1**  Additional file 1: Table S1. The sequences of primers. Table S2. Optimal features in the MVI prediction radiomics model. Table S3. Summary of radiomics scores in 6 HCC patients with scRNA-seq data. Table S4. Optimal features in the HCC prognostic radiomics model. Figure S1. scRNA-seq profiling of T cells in MVI+ HCC and MVI− HCC. (A) tSNE showing the composition of CD8+ T cells. (B) Bar plots showing the percentage of three CD8+ T cells subtypes. (C) tSNE showing the composition of CD4+ T cells. (D) Bar plots showing the percentage of three CD4+ T cells subtypes. (E) Scatter plots showing the correlation between the infiltration of APOE+ macrophages and CD8_Effector T cells. (F) Scatter plots showing the correlation between the infiltration of APOE+ macrophages and CD4_Treg. Figure S2. (A) The infiltration of CD4_Treg calculated by CIBERSORTX in different HLF expression groups in ZS cohort. (B) Fatty acid metabolism score calculated by GSVA in different HLF expression groups in Zhongshan cohort. Figure S3. (A) APOE mRNA level in THP-1 derived macrophages 48h after transfection of APOE shRNA. (B)The mRNA expression level of the four metastasis-related gene in Huh7 cells when were co-cultured with THP-1 derived macrophages or shAPOE THP-1 derived macrophages. An unpaired two-tailed t-test was applied. Figure S4. Dotplot showing upregulated and downregulated interactions among APOE+ macrophages, iCAFs and CD8+ T cells. Figure S5. Validation of radiomic scores in multiple clinical cohorts. (A) AUC of the MVI prediction Radscore for predicting MVI in the training cohort, validation cohort A and validation cohort B. (B) Kaplan–Meier plots show the prognostic value of prognostic Radscore for overall survival in the training cohort, validation cohort A and validation cohort B

Paper: PMC10583459
